Source: Rummagene, which extracts columns of genes from supplementary tables. Genes are given as human symbols even where the study used another organism, and not in the table's order.

Genes (1810): A2ML1, AAK1, AAMP, ABCA1, ABHD5, ABL2, ABRACL, ACADL, ACKR3, ACLY, ACOT7, ACOT9, ACSL3, ACSL4, ACTA1, ACTB, ACTG1, ACTG2, ACTN1, ACTN4, ACTR2, ACTR3, ADAM9, ADAMTS1, ADAMTS14, ADGRF1, ADGRG1, ADH5, ADI1, ADIRF, ADORA2B, AFF1, AGR2, AGRN, AHNAK, AHNAK2, AHR, AIP, AKAP12, AKAP13, AKAP9, AKR1C1, AKR1C3, ALCAM, ALDH1A1, ALDH1A3, AMIGO2, AMMECR1, AMTN, ANAPC15, ANK3, ANKH, ANKRD1, ANKRD11, ANKRD12, ANKRD13A, ANKRD36C, ANO6, ANOS1, ANP32B, ANXA1, ANXA11, ANXA2, ANXA3, ANXA5, AP1S1, AP3B2, APLP2, APOBEC3A, APOE, APOL1, APOL6, APP, APRT, AQP3, AQP5, AREG, ARF1, ARF4, ARHGAP21, ARHGAP5, ARHGDIB, ARID1B, ARL4A, ARL4C, ARL6IP5, ARL8A, ARLN, ARPC1B, ARPC2, ARPC3, ARRB2, ARRDC3, ARRDC4, ARSI, ASAH1, ASAP1, ASCC3, ASNS, ASS1, ATF3, ATG9B, ATOSA, ATOX1, ATP10B, ATP10D, ATP12A, ATP1A1, ATP1B1, ATP1B3, ATP2A2, ATP2C1, ATP5F1B, ATP5F1C, ATP5F1D, ATP5F1E, ATP5IF1, ATP5MC1, ATP5MC2, ATP5MC3, ATP5ME, ATP5MF, ATP5MG, ATP5MJ, ATP5MK, ATP5PD, ATP5PF, ATP5PO, ATP6AP1, ATP6AP2, ATP6V0E1, ATP6V1B2, ATP6V1F, ATRX, ATXN7L3B, AXL, AZGP1, B2M, B3GALT5, B3GNT7, B4GALNT2, B4GALT5, BAALC, BACE2, BAG1, BAG3, BAMBI, BASP1, BAX, BAZ1A, BBLN, BBX, BCAM, BCAS1, BCLAF1, BEST1, BHLHE41, BICC1, BICD2, BID, BIRC3, BLCAP, BLOC1S1, BLOC1S2, BLVRB, BMP1, BMPR2, BPGM, BPTF, BRI3, BSG, BST2, BTF3, BTG1, C12orf57, C12orf75, C19orf33, C19orf53, C1GALT1, C1orf56, C1orf74, C3, C6orf132, C6orf15, C6orf62, CACYBP, CALD1, CALM1, CALML5, CALR, CALU, CAMK1, CAMK2N1, CAMSAP2, CANX, CAP1, CAPG, CAPN1, CAPN13, CARD19, CASK, CASP4, CAST, CAV1, CAV2, CAVIN1, CCDC80, CCDC88A, CCDC88B, CCDC91, CCL20, CCL22, CCL28, CCL3, CCL4, CCN1, CCN2, CCND1, CCND2, CCNG2, CCNI, CCPG1, CCS, CCT2, CCT4, CCT5, CCT8, CD109, CD14, CD151, CD164, CD24, CD36, CD44, CD46, CD47, CD55, CD59, CD63, CD74, CD81, CD82, CD9, CDA, CDC25B, CDC34, CDC42EP3, CDC42EP5, CDC50A, CDH1, CDH11, CDH3, CDH6, CDK6, CDKN1A, CDKN2A, CDKN2B, CDSN, CDYL, CEACAM5, CEACAM6, CEACAM7, CEBPB, CEBPD, CELF1, CELF4, CFB, CFL1, CFL2, CFLAR, CFTR, CHCHD2, CHD4, CHD9, CHI3L2, CHIC2, CHLSN, CHMP1B, CHMP2A, CHP1, CHPF, CHST3, CIB1, CITED2, CITED4, CKAP4, CKB, CKS2, CLCA2, CLDN1, CLDN4, CLDN7, CLIC1, CLIC3, CLIC4, CLINT1, CLIP1, CLSTN1, CLTA, CLTB, CLTC, CLU, CMC1, CMPK2, CMTM6, CNBP, CNFN, CNN1, CNN3, COL17A1, COL1A1, COL1A2, COL4A1, COL4A2, COL5A2, COL6A1, COL6A2, COMMD6, COMT, COPS6, COPS9, CORO2A, COTL1, COX14, COX17, COX5A, COX5B, COX6B1, COX6C, COX7A2, COX7A2L, COX7B, COX7C, COX8A, COXFA4, COXFA4L3, CP, CPA4, CPD, CPEB4, CRABP2, CRCT1, CREB3L2, CREB5, CRIM1, CRYAB, CSF2, CSF3, CSNK2A2, CSNK2A3, CSRP1, CST3, CST6, CSTA, CSTB, CTNNA1, CTNNB1, CTNND1, CTSA, CTSB, CTSC, CTSD, CTSH, CTSS, CTSV, CTSZ, CTTN, CUEDC2, CUX1, CX3CL1, CXADR, CXCL1, CXCL10, CXCL11, CXCL14, CXCL16, CXCL17, CXCL2, CXCL3, CXCL5, CXCL6, CXCL8, CXXC5, CYB561A3, CYB5R2, CYBA, CYC1, CYCS, CYGB, CYP1B1, CYP24A1, CYRIA, CYTH2, DAPK3, DBI, DBN1, DCBLD1, DCBLD2, DCTN6, DDIT3, DDR1, DDT, DDX17, DDX21, DDX3X, DDX5, DDX60, DDX60L, DEFB1, DEFB4A, DEGS1, DENR, DGKH, DHCR24, DHRS3, DHRS9, DIAPH3, DIP2B, DIXDC1, DKK3, DLC1, DLG1, DMKN, DNAJA1, DNAJA2, DNAJC1, DNAJC2, DNPH1, DOCK5, DRAM1, DRAP1, DSC2, DSC3, DSE, DSG1, DSG2, DSG3, DSP, DST, DSTN, DUOX2, DUOXA2, DUSP1, DUSP4, DUSP5, DUSP6, DUT, DYNC1H1, DYNC1I2, DYNLL1, DYNLL2, DYNLRB1, DYNLT1, ECH1, ECHDC1, ECM1, EDN1, EEF1A1, EEF1B2, EEF2, EFEMP2, EFNB2, EGFR, EGR1, EHD2, EHF, EI24, EID1, EIF1, EIF2AK2, EIF2AK4, EIF2S2, EIF3A, EIF3D, EIF3E, EIF3F, EIF3H, EIF3I, EIF3M, EIF4G1, EIF5, EIF5A, ELF3, ELL2, ELOB, ELOC, EMP1, EMP3, ENAH, ENC1, ENO1, EPB41L4B, EPCAM, EPHX1, EPS8L1, EPSTI1, ERBB3, ERBIN, ERCC1, EREG, ERO1A, ERV3-1, ESD, ETF1, EVA1A, EXT2, EZR, F11R, F2R, F3, FABP4, FABP5, FADS3, FAM107B, FAM162A, FAM171B, FAM3C, FAM3D, FAM89A, FAP, FAT1, FAT2, FAU, FBL, FBLIM1, FBN1, FBXO2, FBXO32, FCGBP, FDCSP, FDFT1, FERMT1, FERMT2, FEZ1, FHL2, FILIP1L, FJX1, FKBP1A, FLNA, FLNB, FLRT2, FN1, FNDC3B, FNIP2, FOS, FOSL2, FOXC1, FOXK1, FOXO3, FOXQ1, FRG1, FRMD6, FSCN1, FST, FSTL1, FSTL3, FTH1, FTL, FUBP1, FXR1, FXYD3, FYB1, FYN, FYRD1, FZD6, G0S2, GADD45A, GALNT1, GALNT2, GALNT3, GALNT5, GAPDH, GAS6, GBP4, GCHFR, GCNT3, GDF15, GEM, GIPC1, GJA1, GJB2, GLIPR1, GLIS3, GLRX, GLS, GLTP, GLUL, GMPS, GNAQ, GNAS, GNB1, GNG11, GNG5, GNPTAB, GOLGA2, GOLGA4, GOLGB1, GOLM1, GOLM2, GOPC, GPC1, GPCPD1, GPNMB, GPRC5A, GPX4, GRB7, GRHL1, GRN, GSN, GSTK1, GSTO1, GSTP1, GTF2H5, GTF2I, GUK1, GULP1, H1-2, H2AC20, H2AC25, H2AC6, H2AJ, H2AZ1, H2BC15, H2BC5, H3-3A, HAS3, HBEGF, HDAC9, HEBP2, HECTD1, HEG1, HEPHL1, HERC5, HERC6, HES1, HES2, HES4, HGSNAT, HIF1A, HILPDA, HINT1, HIPK2, HLA-A, HLA-B, HLA-C, HLA-E, HLA-F, HM13, HMGA1, HMGA2, HMGB1, HMGCS1, HMGN1, HMGN2, HNRNPA3, HNRNPAB, HNRNPF, HNRNPU, HOMER3, HOPX, HOXC13, HR, HS3ST1, HSBP1, HSBP1L1, HSP90AA1, HSP90AB1, HSP90B1, HSPA1B, HSPA2, HSPA4, HSPA5, HSPA8, HSPB1, HSPB8, HSPD1, HSPE1, HSPG2, HSPH1, HTATIP2, HTRA1, HUWE1, HYCC1, ICAM1, ID1, ID2, ID3, ID4, IDO1, IDS, IER2, IER3, IER5, IFFO2, IFI27, IFI27L2, IFI35, IFI44, IFI44L, IFI6, IFIH1, IFIT1, IFIT2, IFIT3, IFITM1, IFITM3, IFNGR1, IFNGR2, IFRD1, IGF1R, IGF2R, IGFBP2, IGFBP3, IGFBP5, IGFBP7, IGSF3, IL11, IL18, IL19, IL1A, IL1B, IL1R1, IL1RN, IL32, IL36G, IL36RN, IMPACT, IMPDH2, INHBA, INPPL1, INSR, IQGAP1, IRF1, IRF6, IRF7, ISG15, ISG20, ITGA2, ITGA3, ITGA6, ITGAV, ITGB1, ITGB4, ITGB6, ITGB8, ITM2B, ITPRID2, ITPRIPL2, IVL, IVNS1ABP, JAG1, JAG2, JAK1, JPT1, JTB, JUN, JUNB, JUND, JUP, KANK4, KCMF1, KDELR2, KIAA0930, KIDINS220, KIF13B, KIF2A, KIF5B, KLF10, KLF3, KLF4, KLF5, KLF6, KLF7, KLHL21, KLHL24, KLK10, KLK11, KLK5, KLK6, KLK7, KLK8, KMT2C, KRT10, KRT13, KRT14, KRT15, KRT16, KRT17, KRT18, KRT19, KRT23, KRT4, KRT5, KRT6A, KRT6B, KRT6C, KRT7, KRT75, KRT8, KRT80, KRT81, KRTAP2-3, KRTDAP, KTN1, KYNU, L1CAM, LAD1, LAMA3, LAMB1, LAMB3, LAMC2, LAMP1, LAMP2, LAMTOR4, LAMTOR5, LAP3, LAPTM4A, LCE3D, LCN2, LDHA, LDHB, LDLR, LEFTY1, LEPROT, LGALS1, LGALS3, LGALS3BP, LGALS7, LGALS7B, LGALSL, LIF, LIMA1, LIMK2, LIMS1, LIPA, LIPG, LIPH, LITAF, LMCD1, LMNA, LMO4, LMO7, LOXL1, LOXL2, LPCAT2, LPP, LRATD1, LRATD2, LRP1, LRP10, LRRC75A, LRRFIP1, LSM12, LSM6, LTBP2, LTF, LUZP1, LY6D, LY6E, LYN, LYPD2, LYPD3, LYPLA1, MACC1, MACF1, MAF, MAFB, MAFF, MAGED2, MAGOH, MAL, MAL2, MAN2A1, MAP1B, MAP1LC3B, MAP3K13, MAP3K4, MAP4, MARCKS, MARCKSL1, MARVELD1, MAT2A, MBOAT2, MBP, MCAM, MCC, MCL1, MCTS1, MDK, MDM2, MED10, MELTF, MET, METRN, METRNL, MFGE8, MFSD1, MGAM, MGP, MGST1, MGST3, MIA2, MIB1, MICOS10, MID1, MIDN, MIEN1, MIF, MLLT11, MMADHC, MME, MMP10, MMP12, MMP14, MMP2, MMP28, MMP7, MORF4L2, MPC2, MPRIP, MPZL1, MPZL2, MRC2, MRPL33, MRPL41, MRPL52, MSLN, MSMO1, MSN, MT-ATP6, MT-CO1, MT-CO2, MT-CO3, MT-CYB, MT-ND1, MT-ND2, MT-ND3, MT-ND4, MT-ND4L, MT-ND5, MT-ND6, MT1E, MT1M, MT1X, MT2A, MTCH2, MTDH, MTLN, MTPN, MTUS1, MUC1, MUC15, MUC16, MUC4, MUCL1, MX1, MX2, MXD1, MXRA5, MXRA7, MYADM, MYC, MYCBP2, MYEF2, MYEOV, MYH14, MYH9, MYL12A, MYL12B, MYL6, MYL9, MYLK, MYO1B, MYO5A, MYO6, MYOF, MZT2B, N4BP2L2, NAA38, NACA, NACA2, NAE1, NAMPT, NANS, NAP1L1, NAV1, NBDY, NBEAL1, NCCRP1, NCOA7, NDRG2, NDST1, NDUFA1, NDUFA11, NDUFA3, NDUFA5, NDUFA6, NDUFA8, NDUFAB1, NDUFAF2, NDUFB1, NDUFB2, NDUFB4, NDUFB5, NDUFB9, NDUFC1, NDUFC2, NDUFS3, NDUFS5, NDUFV2, NEBL, NECTIN4, NEDD8, NEDD9, NEFL, NENF, NEXN, NFE2L1, NFE2L2, NFKBIA, NFKBIZ, NHERF1, NHERF2, NHP2, NHSL2, NIBAN2, NICOL1, NKAIN4, NMB, NME1, NME2, NNMT, NONO, NOP10, NOP56, NOP58, NOTCH1, NOTCH3, NPC2, NPM1, NQO1, NR2F2, NR2F6, NRG1, NRIP1, NRP2, NT5C, NT5C3A, NTN4, NUCLEOLIN, NUPR1, NUTF2, OAS1, OAS2, OAS3, OASL, OAT, OCIAD2, ODAPH, ODC1, OLA1, OLAH, OLFM4, OLFML2A, OSBPL1A, OSBPL8, OST4, OSTM1, OTUB1, P4HA2, P4HB, PABPC1, PAEP, PAFAH1B1, PAIP2, PAK2, PALLD, PALMD, PAM, PANK3, PAPPA, PARD6B, PARK7, PARP14, PARP9, PAWR, PAX6, PCBD1, PCBP1, PCBP2, PCCA, PCDH7, PCM1, PCMTD1, PCOLCE, PCYOX1, PDAP1, PDCD4, PDCD5, PDCD6IP, PDIA3, PDK4, PDLIM1, PDLIM4, PDLIM5, PDLIM7, PDPN, PDZD8, PDZK1IP1, PERP, PFDN1, PFDN2, PFKP, PFN1, PGAM1, PGK1, PGM2L1, PGP, PHACTR2, PHB1, PHF20, PHKG1, PHLDA1, PHLDA2, PHLDA3, PHLDB2, PHPT1, PI3, PIGR, PIM3, PIN4, PIP, PITPNA, PITX1, PKM, PKN2, PKP1, PLA2G2A, PLAAT2, PLAAT3, PLAAT4, PLAT, PLAU, PLAUR, PLCG2, PLCXD2, PLEC, PLEKHB2, PLEKHO1, PLIN2, PLK2, PLOD2, PLP2, PLPP1, PLPP2, PLS3, PLSCR1, PLXDC2, PLXNB2, PMEPA1, PNLIPRP3, PNN, POF1B, POLR1D, POLR2F, POLR2J, POLR2J3, POLR2L, POMP, PON2, POR, POSTN, PPA1, PPBP, PPDPF, PPFIBP1, PPIA, PPIC, PPIF, PPL, PPP1CB, PPP1R11, PPP1R12A, PPP1R14B, PRDM1, PRDX1, PRDX2, PRDX5, PRICKLE2, PRKDC, PRKG2, PRNP, PROM1, PROM2, PRR13, PRRC2C, PRRG4, PRSS22, PRSS23, PRSS27, PRSS3, PRSS8, PSAP, PSCA, PSD3, PSENEN, PSG4, PSG5, PSMA3, PSMA7, PSMB2, PSMB3, PSMB4, PSMB5, PSMB6, PSMB7, PSMB8, PSMB9, PSMC2, PSMC3, PSMC4, PSMC5, PSMD1, PSMD11, PSMD12, PSMD2, PSMD4, PSMD6, PSMD7, PSME1, PSME2, PSME4, PTGES, PTGES3, PTGFRN, PTGS2, PTHLH, PTK7, PTMA, PTMS, PTP4A2, PTPN14, PTPRF, PTPRK, PTTG1IP, PURA, PURB, PXDN, PXN, PYCARD, PYGB, QSOX1, RAB11FIP1, RAB14, RAB21, RAB25, RAB32, RAB8B, RAC1, RAC2, RACK1, RAET1L, RAI14, RALA, RAN, RANBP1, RANBP2, RAP1A, RAP1B, RARRES1, RASSF6, RB1CC1, RBBP7, RBBP8, RBFOX2, RBM39, RBM47, RBMS1, RBP1, RCAN1, RDH10, RDX, REEP3, REL, RESF1, REX1BD, REXO2, RFLNB, RGCC, RHCG, RHOB, RHOBTB3, RHOC, RHOV, RIGI, RIOK3, RMND5A, RNASE7, RND3, RNF13, RNF145, RNF149, RNF19A, RNF213, RNF217, RNF39, RNF7, RNMT, ROCK1, ROMO1, RPL10, RPL10A, RPL10L, RPL11, RPL12, RPL13, RPL13A, RPL14, RPL15, RPL17, RPL18, RPL18A, RPL19, RPL21, RPL22, RPL22L1, RPL23, RPL23A, RPL24, RPL26, RPL27, RPL27A, RPL28, RPL29, RPL3, RPL30, RPL31, RPL32, RPL34, RPL35, RPL35A, RPL36, RPL36A, RPL36AL, RPL37, RPL37A, RPL38, RPL39, RPL4, RPL41, RPL5, RPL6, RPL7, RPL7A, RPL8, RPL9, RPLP0, RPLP1, RPLP2, RPN2, RPS10, RPS11, RPS12, RPS13, RPS14, RPS15, RPS15A, RPS16, RPS17, RPS18, RPS2, RPS20, RPS21, RPS23, RPS24, RPS25, RPS26, RPS27, RPS27A, RPS27L, RPS28, RPS29, RPS3, RPS3A, RPS4X, RPS5, RPS6, RPS7, RPS8, RPS9, RPSA, RPTN, RRAS, RRAS2, RRBP1, RSAD2, RSF1, RSL24D1, RTN4, RTRAF, RWDD1, S100A10, S100A11, S100A12, S100A13, S100A14, S100A16, S100A2, S100A4, S100A6, S100A7, S100A7A, S100A8, S100A9, S100P, SAA1, SAA2, SACK1A, SACK1H, SAMD12, SAMD9, SAMD9L, SAP30L, SARAF, SAT1, SBDS, SBSN, SC5D, SCAF11, SCAND1, SCARB1, SCARB2, SCCPDH, SCD, SCD5, SCEL, SCG5, SCGB1A1, SCNN1A, SDC1, SDC4, SDCBP, SDCBP2, SDHB, SDR16C5, SEC11A, SEC31A, SEC61A1, SEC61B, SEC61G, SEC62, SECISBP2L, SELENOH, SELENOM, SELENOW, SEMA3C, SERBP1, SERF2, SERINC1, SERINC2, SERINC3, SERPINB1, SERPINB13, SERPINB2, SERPINB3, SERPINB4, SERPINB5, SERPINB7, SERPINE1, SERPINE2, SERPINH1, SESN3, SF3B1, SF3B2, SFN, SH2D4A, SH3BGRL, SH3BGRL3, SH3KBP1, SH3PXD2A, SHC1, SKIL, SKP1, SLC11A2, SLC12A2, SLC16A1, SLC20A1, SLC25A3, SLC25A37, SLC25A4, SLC26A2, SLC26A4, SLC2A1, SLC34A2, SLC38A1, SLC38A2, SLC39A10, SLC39A14, SLC39A6, SLC3A2, SLC40A1, SLC44A4, SLC4A7, SLC6A14, SLC6A15, SLC75A1, SLC7A5, SLFN5, SLK, SLPI, SMAD3, SMAD7, SMAP1, SMARCA5, SMC1A, SMDT1, SMIM14, SMIM22, SMIM5, SMTN, SNAI2, SNCA, SNCG, SNF8, SNRPD1, SNRPD2, SNRPE, SNRPF, SNRPG, SNRPN, SNX3, SOD1, SOD2, SON, SORL1, SOX4, SOX9, SPAG9, SPARC, SPATS2, SPATS2L, SPHK1, SPINK1, SPINK5, SPINK6, SPINT1, SPINT2, SPNS2, SPOCK1, SPON2, SPP1, SPRR1B, SPRR2A, SPRR2B, SPRR2D, SPRR2E, SPRR2F, SPRR2G, SPRR3, SPRR4, SPRR5, SPRY2, SPTBN1, SPTSSA, SQLE, SQSTM1, SRD5A3, SRI, SRP14, SRRM2, SRSF6, SRSF9, SSB, SSBP1, ST14, ST3GAL4, ST6GALNAC1, STAT1, STEAP4, STK17A, STK24, STMP1, STOM, STON2, SUGCT, SULF2, SUMO2, SUSD6, SVIL, SVIP, SYNE2, SYNGR2, SYNPO, SYPL1, SYT14, TACC1, TACSTD2, TAF10, TAGLN, TAGLN2, TALDO1, TAPBP, TAX1BP1, TAX1BP3, TBCA, TBCB, TBL1XR1, TC2N, TCEAL4, TCF4, TCN1, TCP1, TENM2, TES, TFPI2, TFRC, TGFB1, TGFB2, TGFBI, TGFBR2, TGM2, TGOLN2, THBD, THBS1, THSD1, TIMM8A, TIMP1, TIMP2, TIMP3, TINAGL1, TINCR, TJP1, TKT, TLE4, TLE5, TLN1, TM4SF1, TM9SF2, TM9SF3, TMA7, TMBIM1, TMBIM4, TMBIM6, TMC5, TMCO1, TMED3, TMED4, TMED9, TMEM106B, TMEM123, TMEM132A, TMEM141, TMEM14C, TMEM150A, TMEM165, TMEM208, TMEM219, TMEM238, TMEM256, TMEM40, TMEM45A, TMEM50A, TMEM54, TMEM59, TMF1, TMOD3, TMPRSS11E, TMPRSS2, TMPRSS4, TMSB10, TMSB4X, TNC, TNFAIP1, TNFAIP2, TNFAIP3, TNFRSF12A, TNFRSF1A, TNFSF10, TNNT2, TNPO1, TNRC6B, TNS4, TOB1, TOMM7, TP53INP2, TP63, TPI1, TPM1, TPM2, TPM3, TPR, TPST1, TPT1, TRAM1, TRAPPC1, TRAPPC2L, TREM2, TRIM16, TRIM2, TRIM22, TRIM29, TRIM56, TRIO, TRIP10, TRIP11, TRPS1, TSC22D3, TSPAN1, TSPAN13, TSPAN3, TSPO, TSTD1, TTC3, TTC9, TUBA1A, TUBA1B, TUBA1C, TUBA4A, TUBB, TUBB2A, TUBB6, TUSC3, TXN, TXNDC17, TXNDC9, TXNIP, TXNL1, TXNRD1, TYMP, UBA52, UBAP2L, UBB, UBE2B, UBE2D1, UBE2D3, UBE2H, UBE2K, UBE2L6, UBE2Q1, UBE2R2, UBE2S, UBL3, UBL5, UBXN1, UCHL3, UFC1, UPK1B, UPP1, UQCC2, UQCC5, UQCR10, UQCR11, UQCRH, UQCRHL, UQCRQ, USE1, USP53, UTP3, VAMP8, VCAN, VCF1, VCL, VCP, VDAC2, VDAC3, VEGFA, VEGFC, VIM, VPS13C, VSIG2, VTCN1, WARS1, WASL, WDR74, WFDC2, WNK1, XAF1, XBP1, XDH, XIAP, XRCC5, XRN2, YAF2, YBX1, YBX3, YEATS4, YPEL2, YPEL3, YWHAE, YWHAG, ZBTB38, ZBTB7A, ZC3H15, ZCRB1, ZEB2, ZFAND5, ZFP36, ZFP36L1, ZG16B, ZKSCAN1, ZMAT3, ZMIZ1, ZNF117, ZNF217, ZNF292, ZNF90, ZNFX1, ZNHIT1, ZRANB2, ZYX
Column: mmc3.csv--gene
Caption: (59.1%), basal conjunctival epithelium (26.3%), suprabasal conjunctival epithelium (13.5%), and fibroblasts (1%) (Figure 4A; **Table S2**)  Table S2. A full list of highly and differentially expressed genes between the clusters identified in the SARS-CoV-2-infected and mock ALI conjunctival organotypic culture at day 30 of differentiation

Genes (304): ACKR3, ACOT7, ADGRF1, AGR2, AKR1B1, AKR1C1, AKR1C3, ALDH1A3, ANKRD36C, ANXA1, AP2S1, APOE, ATF3, ATOX1, ATP10B, ATP1B1, ATP5F1D, ATP5F1E, ATP5ME, ATP5MJ, ATP5MK, AZGP1, B4GALT5, BAG1, BAX, BCAM, BCAS1, BOLA3, C3, C6orf132, CALR, CAP1, CAPN13, CCL20, CCN1, CCNL1, CD46, CD47, CD55, CDA, CDC42EP3, CDC50A, CEACAM6, CEACAM7, CEBPD, CFB, CFH, CFTR, CLCA2, CLDN4, CLDN7, CLIC4, CLTB, COL17A1, COL5A2, COMMD6, COPS9, COTL1, COX17, COX7C, CP, CPD, CST6, CSTB, CXCL1, CXCL10, CXCL17, CXCL2, CXCL3, CXCL5, CXCL6, CYB5R2, CYBA, CYGB, CYSTM1, DDT, DDX5, DHRS9, DKK3, DMKN, DST, DUOX2, DUOXA2, DUSP1, DUSP5, EFEMP1, EGR1, EIF5B, ELF3, ELOB, ERO1A, F3, FAM3D, FCGBP, FDCSP, FKBP1A, FOS, FST, FTL, GDF15, GLRX, GLUL, GOLGB1, GOLM1, GPNMB, GRN, GSN, GSTK1, H1-10, H3-3B, HEPHL1, HES2, HINT1, HLA-C, HMGA2, HSP90B1, HSPA5, ID1, IDO1, IER2, IFI27L2, IFIT1, IFIT2, IFNGR1, IGFBP2, IGFBP3, IGFBP6, IL1B, IL1R1, IL32, INSR, IRAK3, ITGB4, ITGB8, ITM2B, JUN, JUNB, KLF5, KLF6, KLK7, KRT13, KRT14, KRT16, KRT5, KRT6A, KRT6B, KRT75, LCN2, LGALS1, LGALS3, LGALS7B, LITAF, LMO7, LYPD2, MACC1, MELTF, MET, METRN, MLLT11, MMP10, MMP7, MSLN, MT-ATP6, MT-CO1, MT-CO2, MT-CO3, MT-CYB, MT-ND1, MT-ND3, MT-ND4, MT-ND5, MT-ND6, MT2A, MUC1, MUC16, MUC4, NCCRP1, NCOA7, NDRG2, NDUFS5, NFKBIA, NFKBIZ, NICOL1, NOP10, OAT, ODAPH, OLFM4, OST4, PAPPA, PDCD5, PDPN, PFN2, PHKG1, PHLDA1, PHLDA2, PIGR, PIM3, PIP, PLA2G2A, PLAAT4, PLAU, PLOD2, PLXNB2, POLR2L, POMP, PPBP, PPIF, PRDX5, PRSS22, PRSS23, PSCA, PSME1, PTMS, PYGB, RAB27B, RAB31, RAC2, RARRES1, RBBP8, RDH10, RHOB, RPL12, RPL34, RPL35A, RPL36, RPL39, RPL41, RPLP2, RPS26, RPS28, S100A10, S100A16, S100A2, S100A6, S100A7, S100A8, S100A9, S100P, SAA1, SAA2, SACK1A, SAMD9, SAMD9L, SAT1, SCEL, SEC61G, SELENOM, SELENOW, SERPINB5, SERPINE1, SFN, SH3BGRL3, SH3KBP1, SLC12A2, SLC12A8, SLC26A4, SLC34A2, SLC3A2, SLC40A1, SLC44A4, SLC6A14, SLC7A5, SLIRP, SLPI, SMS, SPINT2, SPRR2E, SPRR3, SQSTM1, SRD5A3, SRSF5, STEAP4, STOM, SYT8, TAF13, TC2N, TFPI2, TGFB2, TGM2, TIMP3, TMC5, TMEM106B, TMEM59, TMPRSS4, TNC, TNFSF10, TNIP1, TOMM5, TOMM7, TSPAN1, TXN, TXNIP, UBL5, UPP1, UQCC5, UQCR11, UQCRQ, VDAC1, VMP1, YWHAG, ZBED11, ZFP36, ZG16B, ZP3
Column: mmc7.xlsx-basal_conjunctival_epith-Gene
Caption: of bystander versus mock-infected cells revealed several DE genes in all four cell types (**Table S6**)  Table S6. A list of differentially expressed genes (adjusted p < 0.05) between bystander and mock condition in all cell types

Genes (238): AAK1, ACSL3, ADIRF, AFF1, AGR2, AKR1C1, ALCAM, ALDH1A1, ALDH1A3, ANKRD13A, AP1S1, APOE, APOL6, ARHGAP5, ATF7IP, ATG9B, BBX, C1orf116, C3, CALM1, CALML3, CAST, CDCP1, CDKN1A, CDYL, CLIC1, COX6C, COXFA4, COXFA4L3, CPEB4, CTNNB1, CTSC, CTSV, CXCL1, CXCL2, CXCL3, DAPP1, DDX24, DDX60, DNAJB1, DSG2, DUSP1, ECM1, EGR1, EHF, EIF1AX, EIF2AK2, EIF5B, EMP1, ERBIN, EZR, FABP4, FABP5, FAM107B, FOS, FOXO3, FTL, GALNT3, GALNT5, GAPDH, GCC2, GCLC, GJA1, GJB2, GNAQ, GPRC5A, GRB7, GULP1, H2AC25, H2AC6, H2BC5, HDAC9, HEPHL1, HILPDA, HLA-B, HSP90AA1, HSPA1B, HSPH1, ID1, ID3, IDO1, IDS, IER3, IFI27, IFI6, IFNGR1, IGFBP2, IGFBP3, IGFBP7, IRF1, ITGA2, ITGAV, ITGB1, ITGB8, JAG1, JUN, JUNB, KLK10, KLK5, KLK7, KLK8, KRT14, KRT17, KRT5, KTN1, LASP1, LGALS7, LGALS7B, LMO7, LPIN1, LYPD2, MACC1, MDK, MDM2, MGLL, MT-ATP8, MT-ND1, MT-ND2, MT-ND4L, MT-ND5, MT1X, MUC16, MUC20, MXD1, MYL12B, MYL9, NCCRP1, NDRG2, NEBL, NPEPPS, NR2F2, NUFIP2, NUPR1, PAK2, PARP14, PDK4, PDLIM1, PIGR, PIP, PKN2, PLA2G2A, PLCG2, PLIN2, PMAIP1, PPBP, PPL, PRDX1, PRDX5, PRSS8, PTMS, RAB11FIP1, RAB27B, RAB8B, RALBP1, RASA1, RBM47, RESF1, RIOK3, RNF213, RPL10A, RPL18A, RPL19, RPL29, RPL3, RPL32, RPL4, RPL6, RPL8, RPLP1, RPS18, RPS2, RPS24, RPS3, RPS3A, RPS7, RPS9, RPSA, RPTN, RRBP1, S100A14, S100A2, SAA1, SAA2, SACK1A, SAMD9, SCGB1A1, SCNN1A, SEMA3C, SERINC2, SERPINB2, SERPINE1, SESTD1, SH3GLB1, SLC34A2, SLC6A14, SNCG, SNX6, SPARC, SPATS2L, SPINK6, SPRR2A, SPTSSA, SQSTM1, SSR2, STK24, SUCO, SYAP1, TACC1, TAOK3, TBL1XR1, TCN1, TGFBR2, TMEM106B, TMEM54, TMOD3, TMPRSS2, TMPRSS4, TMSB4X, TNFRSF12A, TRIM56, TSC22D3, TTC9, TUBA1A, TUBA1C, TUBA4A, TXNRD1, UBB, UBE2H, UBL3, UPP1, USP53, VGLL3, VIM, VPS4B, WASL, ZBTB7A, ZFP36L2, ZNF426
Column: mmc7.xlsx-suprabasal_conjunctival_epith-Gene

Genes (278): AAK1, ABCA1, ACSL3, ADGRF1, ADIRF, AFF1, AGR2, AKR1A1, AKR1C1, ALCAM, ALDH1A3, ANKRD13A, ANXA3, APOL1, AREG, ARPC1B, ARRB2, B2M, B4GALT5, BASP1, BCAS1, BID, C3, CALML3, CALR, CAPN13, CAST, CAV2, CCN2, CCND2, CD55, CD74, CDKN1A, CDYL, CFH, CHCHD2, CITED4, CLIC1, CLU, CMYA5, COX6C, COXFA4, COXFA4L3, CP, CPEB4, CRABP2, CRYAB, CSF3, CST6, CTNNB1, CTSC, CTSO, CXCL1, CXCL17, CXCL2, CXCL3, CXCL5, CXCL6, CXCL8, CYBA, CYCS, CYP1B1, DDX24, DDX60, DEFB4A, DENND2B, DSG2, DUOXA2, DUSP1, EBP, ECHDC1, EGR1, EHF, EIF2AK2, EIF5A, EMP1, ENO1, FABP4, FABP5, FAM107B, FCGBP, FDPS, FN1, FOS, FOXO3, FTL, FXYD3, GALNT5, GAPDH, GCC2, GDF15, GJA1, GPRC5A, H2AC25, H2AC6, H2AZ1, H2BC5, HDAC9, HEBP2, HES4, HLA-B, HLA-DRA, HSPA5, ID1, IDO1, IER2, IER3, IFI27, IFI6, IFNGR1, IGFBP2, IGFBP7, IL17C, IL19, IL32, IRF1, ITGA2, ITGB1, ITGB8, JAG1, KLK10, KLK5, KLK6, KLK7, KLK8, KRT14, KRT16, KRT17, KRT23, KRT5, KRT6A, KRT6B, KTN1, LAMB3, LDHA, LIPH, LMO7, LRATD1, MACC1, MAP2K2, MDK, MDM2, MGST1, MMP7, MT-ATP8, MT-ND1, MT-ND2, MT-ND3, MT-ND4L, MT-ND5, MT1X, MT2A, MUC15, MUC16, MUC20, MUCL1, MX1, MXD1, MYL12B, MYL6, NANS, NDUFAB1, NDUFV2, NFKBIA, NPEPPS, OAS2, OSTC, PDLIM1, PDZK1IP1, PFN1, PHLDA2, PI3, PIGR, PIP, PKM, PKN2, PLA2G2A, PLAAT2, PLAAT4, PLAU, PLCG2, POLR2J3, PPA1, PPBP, PPIA, PPL, PRDX1, PRDX5, PRSS22, PSMA2, PSMA5, PSMB1, PSMB3, PTMS, PTPRA, RAB11FIP1, RAN, RARRES1, RHOV, RNF213, RPL10A, RPL29, RPL32, RPL4, RPL8, RPS2, RPS3, RPS3A, RPS8, RPS9, RSAD2, S100A14, S100A2, S100A4, S100A6, S100A7, S100P, SAA1, SAA2, SACK1A, SAMD9, SCGB1A1, SCNN1A, SDC1, SEC62, SERINC1, SERPINB2, SERPINE1, SESTD1, SLC12A2, SLC26A4, SLC34A2, SLC6A14, SLC75A1, SMIM22, SNCG, SOD1, SON, SOX4, SPATS2L, SPINK1, SPRR1B, SPRR2D, SQSTM1, SRI, SSBP1, SUCO, SVIP, SYTL2, TAOK3, TCN1, TFPI2, TGFA, TGFBR2, TINCR, TJP1, TM9SF3, TMEM106B, TMPRSS2, TMPRSS4, TMSB4X, TNFAIP2, TNFRSF12A, TNIP3, TSPO, TUBA1B, TUBA1C, TUBB, TUBB2A, TUBB4B, TXNIP, UBB, UPK3B, USP53, VTCN1, WFDC2, ZG16B, ZNF106
Column: mmc7.xlsx-superficial_conjunctival_epith-Gene

Genes (35): ATP5MC1, C12orf57, CDH11, CHCHD2, COL1A2, DNAJC19, FAU, IL19, KRT16, KRT80, PAK3, PPIA, PRSS8, RPL11, RPL18A, RPL19, RPL23, RPL27, RPL28, RPL30, RPL34, RPL8, RPLP2, RPS14, RPS15, RPS23, RPS25, RPS5, RPS8, SCGB1A1, SEC62, TMEM258, UBA52, UBC, ZNF90
Column: mmc7.xlsx-fibroblasts-Gene

Genes (248): ACSL3, ADD3, ADGRF1, ADM, AGR2, AKR1A1, AKR1C1, APOL6, AQP3, ATOX1, ATP10B, ATP1B1, ATP5F1E, ATP5MK, AZGP1, B3GALT4, B4GALT5, BIRC3, BTG2, C3, CALR, CCDC80, CCN1, CCNL1, CD14, CD164, CD46, CD47, CD55, CDC42EP3, CDC50A, CDH13, CEACAM6, CEACAM7, CEBPD, CFB, CFH, CFI, CHCHD2, CLDN7, CLTB, COL5A2, CP, CPD, CST6, CTSS, CXCL1, CXCL10, CXCL17, CXCL2, CXCL3, CXCL5, CXCL6, DDX5, DHRS9, DNAJC3, DST, DSTN, DUOXA2, DUSP1, EDN1, EFEMP1, EGR1, EHF, ELF3, ERAP2, ERO1A, F3, FAM3D, FCGBP, FKBP1A, FOS, FST, FTL, GALNT5, GCNT3, GJB2, GLUL, GOLGB1, GOLM1, GPRC5A, GSN, GSTP1, H3-3B, HES1, HINT1, HIPK2, HLA-C, HSP90B1, HSPA5, HSPB1, HSPG2, IDO1, IER2, IFIT1, IFIT3, IFNGR1, IGFBP3, IL1R1, INSR, IRAK3, ITGA6, ITM2B, JUN, JUNB, KLF5, KLF6, KMO, KRT13, KRT6A, LCN2, LGALS1, LGALS3BP, LIPH, LYPD2, MACC1, MCL1, MET, MMP10, MPZL1, MSLN, MT-ATP6, MT-CO1, MT-CO2, MT-CO3, MT-CYB, MT-ND1, MT-ND2, MT-ND3, MT-ND4, MT-ND4L, MT-ND5, MT-ND6, MUC1, MUC4, MYL6, NCOA4, NCOA7, NDUFB2, NFE2L2, NFKBIA, NFKBIZ, NIBAN1, NIPBL, NR2F2, OCIAD2, OLFM4, PBX1, PCYOX1, PDIA3, PDIA4, PDPN, PGRMC1, PIGR, PIP, PLA2G2A, PLAAT4, PLAT, PLSCR1, POLR2J3, POLR2L, PON2, PON3, PPBP, PPP1R9A, PRKAR2B, PRRC2B, PRSS22, PSCA, PTGES, PTGS2, QPRT, RARRES1, RDH10, RNF13, RPL32, RPL35, RPL35A, RPL36, RPL38, RPL39, RPLP1, RPLP2, RPS15, RPS21, RPS26, RPS27A, S100A10, S100A11, S100A16, S100A2, S100P, SACK1A, SAMD9, SAMD9L, SAT1, SELENOW, SEMA3C, SEMA3E, SGK1, SH3BGRL3, SLC11A2, SLC12A2, SLC26A4, SLC34A2, SLC40A1, SLC44A4, SLC6A14, SLC7A5, SLFN5, SLPI, SOCS3, SOX4, SPINT2, SPRR3, SRD5A3, ST6GALNAC1, STEAP4, STOM, SYT8, TACSTD2, TAOK3, TFPI2, TGFB2, TGM2, THBS1, THSD4, TMEM106B, TMEM165, TMEM59, TMPRSS4, TMSB10, TNFSF10, TNS3, TRIM22, TSPAN1, TSPAN12, TSPAN3, TTC3, TXN, TXNIP, UBL5, VMP1, WNT5A, XBP1, XDH, ZFP36, ZG16B
Column: mmc4.xlsx-basal_conjunctival_epith-Gene
Caption: uninfected (bystander cells), and unexposed (mock-infected cells). DE analysis of SARS-CoV-2-infected to mock cells (**Table S3**)  Table S3. A list of differentially expressed genes (adjusted p < 0.05) between infected and mock condition in all cell types

Genes (6): AGR2, FTL, GJB2, PIP, SLC6A14, TNIP3
Column: mmc4.xlsx-suprabasal_conjunctival_epith-Gene; mmc5.xlsx-suprabasal_conjunctival_epith-Target_Molecules_in_Dataset

Genes (352): AAK1, ABLIM1, ACSL3, ADAM28, ADIRF, AFF1, AGR2, AHNAK2, AKR1C2, ALDH1A3, ANAPC16, ANKRD11, ANP32B, APOL1, APOL6, AQP3, ARFGEF1, ARHGAP27, ATP1B1, ATP5F1E, ATP5IF1, ATP5MC2, ATP5ME, ATP5MK, AZGP1, B4GALT5, BCAP29, BCAS1, C1orf116, C2CD4A, C3, CAPN13, CAPRIN1, CAST, CAV2, CCL20, CCN1, CCND2, CD24, CD47, CD55, CD74, CDC42EP5, CFH, CFI, CFTR, CHD4, CHL1, CHMP2A, CHMP4B, CLIC3, CLINT1, CLU, COX7C, CP, CPEB4, CSF3, CSNK2A1, CST3, CTSB, CTSC, CTSD, CTSV, CXCL1, CXCL10, CXCL17, CXCL2, CXCL3, CXCL5, CXCL6, CXCL8, CYBA, CYC1, DBI, DDX24, DDX60, DEFB4A, DENND2B, DHRS3, DST, DSTN, DUSP1, DUSP5, DYNLRB1, ECH1, ECHDC1, EDN1, EGR1, EHD1, EHF, EIF2S2, EIF4A2, EIF5B, EMP1, EPB41L1, ERAP2, FAM107B, FAU, FBXO32, FBXW11, FCGBP, FDPS, FNDC3B, FOS, FOXC1, FOXO3, FOXQ1, FSTL1, FTL, FXYD3, GABRP, GATA3, GCC2, GJB2, GPRC5A, GSTK1, H2AC25, H2AZ1, H3-3B, HEBP2, HIF1A, HLA-B, HLA-E, HMGCS1, HMGN2, HP1BP3, HSP90AA1, HSP90AB1, HSPA5, HSPB1, ICAM1, ID3, IDS, IER2, IFI6, IFNGR1, IK, IL17C, IL32, IL6, IRAK3, ITGA2, ITGB1, ITGB6, KCNE3, KLF5, KLF6, KLK10, KLK5, KLK6, KLK7, KLK8, KRT13, KRT15, KRT23, KRT4, KRT7, KRT80, KYNU, LGALS8, LRATD1, LRIG3, LYPD6B, MACC1, MAL2, MDK, METRN, MGST1, MMP7, MT-ATP6, MT-CO1, MT-CO2, MT-CO3, MT-CYB, MT-ND3, MT-ND4, MT1E, MTDH, MUC1, MUC20, MX1, MYH14, NABP1, NACA, NDUFB9, NEBL, NFKBIA, NUFIP2, OLFM4, OSR2, OST4, OXR1, PA2G4, PCM1, PDCD4, PDZK1IP1, PHLDA2, PI3, PIGR, PIM3, PKM, PKN2, PLA2G2A, PLAAT2, PLAAT3, PLAAT4, PLIN2, PON3, PPBP, PPDPF, PPP1CB, PROM1, PRSS22, PSMA7, PTGES, PTGS2, PTPRA, RAB11FIP1, RAB2A, RAB4A, RALBP1, RASSF4, RB1CC1, RBCK1, RGS10, RNF213, ROMO1, RPL11, RPL13, RPL13A, RPL21, RPL22, RPL23, RPL23A, RPL24, RPL26, RPL27A, RPL28, RPL30, RPL31, RPL32, RPL34, RPL35A, RPL36, RPL37, RPL37A, RPL38, RPL39, RPL41, RPL7, RPL8, RPL9, RPLP2, RPS12, RPS13, RPS15A, RPS16, RPS18, RPS19, RPS20, RPS21, RPS24, RPS25, RPS26, RPS27, RPS27A, RPS28, RPS29, RPS3A, RPS5, RPS6, RPS8, RRAS, RRBP1, S100A12, S100A4, S100P, SAMD12, SAT1, SCARA3, SCNN1A, SEC62, SECTM1, SELENOW, SEMA3C, SEMA3E, SERINC3, SERPINA1, SERPINB2, SET, SLC11A2, SLC12A2, SLC12A8, SLC25A3, SLC26A4, SLC39A2, SLC40A1, SLC6A14, SMIM5, SNCG, SOCS3, SOD2, SON, SPATS2L, SRD5A3, SRI, SRRM1, STAU1, STK24, STRA6, SUCO, SULT1B1, SVIP, SYT1, SYT8, SYTL2, TACC1, TAOK3, TCEA1, TFPI, TFPI2, TIMP1, TINCR, TMA7, TMEM238, TMF1, TNFAIP2, TNIP3, TOB1, TPM3, TSPAN12, TSTD1, TTC9, TYMP, UBA52, UPK3B, UQCR11, UQCRB, UQCRH, USP53, VAMP2, WFDC2, XDH, XRN2, YWHAB, YWHAZ, ZBTB7A, ZC3H12A, ZFP36L2, ZG16B, ZNF106, ZNFX1
Column: mmc4.xlsx-superficial_conjunctival_epith-Gene

Paper: PMC9222349 (part 2 of 7)
